Paper: PMC12588917
Source: Rummagene, which extracts columns of genes from supplementary tables. Genes are given as human symbols even where the study used another organism, and not in the table's order.

Column: fcell-13-1643255.nxml-TABLE_2-Target_gene
Genes (7): HDAC4, KLF5, MACF1, PTK2, RUNX2, SMAD5, WNT11

Column: fcell-13-1643255.nxml-TABLE_4-Target_gene
Genes (8): ACVR1, ELK1, ELK4, MACF1, NOTCH1, RUNX2, SIRT1, WNT7B
